Paper: PMC5062749 (part 6 of 6)
Source: Rummagene, which extracts columns of genes from supplementary tables. Genes are given as human symbols even where the study used another organism, and not in the table's order.

Column: Table3.XLSX-Colon-Ensembl
Genes (128): ADAP1, AKAP7, ANAPC5, ANK1, ANXA7, ARHGAP9, ATG4B, ATP5ME, CAMK1D, CAPRIN1, CCDC126, CCL28, CEBPZOS, CEP20, CGN, CHMP1B, COQ7, COX19, CPD, CRKL, CSHL1, DAZAP2, DGAT2, DPY30, DRAM2, EMC4, ERLEC1, EXOSC3, FBXO32, FBXW11, FCHO2, FERMT1, FIGN, FLOT1, FRZB, FYTTD1, GAB1, GART, GFM2, GGT1, GGTLC2, GIGYF2, GLUL, GNS, GPAM, HBA1, HBA2, HBG1, HBG2, HHIP, HLA-DRB1, HSPA8, HSPA9, IGF1, IRF2BP2, JUND, KCNE3, KCNJ5, KITLG, LACTB, LAD1, LRATD1, MAP4K5, MAPK1, MCTP2, MDH2, MFAP5, MPEG1, MPZL2, MRS2, MS4A7, NAV1, NEDD4L, NPR1, NUS1, OMA1, PAM, PDS5A, PGM2, PITPNA, PLPP5, PUM1, RAB11A, RAB5A, RALBP1, RAMAC, RAMACL, RARS2, RBM27, RDH10, REG4, RIOK3, RPA1, RPE, RPL13A, RPL4, RPL7A, RPS3A, SAA1, SAA2, SCARB2, SEPTIN11, SLC6A20, SLITRK6, SMAD2, SNAP23, SRSF8, SRSF9, SYNPO2, TIAL1, TMED7, TNFRSF21, TPT1, TRA2B, TRIM44, TUG1, UBE2F, UEVLD, UQCRB, USP3, VAMP3, VCAN, VSTM2A, WAPL, WBP11, XRN2, YME1L1, ZC3H7A

Column: Table3.XLSX-Colon-Symbol
Genes (129): ADAP1, AKAP7, ANAPC5, ANK1, ANXA7, ARHGAP9, ATG4B, ATP5ME, CAMK1D, CAPRIN1, CCDC126, CCL28, CEBPZOS, CEP20, CGN, CHMP1B, CHN2, COQ7, COX19, CPD, CRKL, CSHL1, DAZAP2, DGAT2, DPY30, DRAM2, EMC4, ERLEC1, EXOSC3, FBXO32, FBXW11, FCHO2, FERMT1, FIGN, FLOT1, FRZB, FYTTD1, GAB1, GART, GFM2, GGT1, GGTLC2, GIGYF2, GLUL, GNS, GPAM, HBA1, HBA2, HBG1, HBG2, HHIP, HLA-DRB1, HSPA8, HSPA9, IGF1, IRF2BP2, JUND, KCNE3, KCNJ5, KITLG, LACTB, LAD1, LRATD1, MAP4K5, MAPK1, MCTP2, MDH2, MFAP5, MPEG1, MPZL2, MRS2, MS4A7, NAV1, NEDD4L, NPR1, NUS1, OMA1, PAM, PDS5A, PGM2, PITPNA, PLGLB2, PLPP5, PUM1, RAB11A, RAB5A, RALBP1, RAMAC, RAMACL, RARS2, RBM27, RDH10, REG4, RIOK3, RPA1, RPE, RPL13A, RPL4, RPL7A, RPS3A, SAA1, SAA2, SCARB2, SLC6A20, SLITRK6, SMAD2, SNAP23, SRSF8, SRSF9, SYNPO2, TIAL1, TMED7, TNFRSF21, TPT1, TRA2B, TRIM44, TUG1, UBE2F, UEVLD, UQCRB, USP3, VAMP3, VCAN, VSTM2A, WAPL, WBP11, XRN2, YME1L1, ZC3H7A

Column: Table3.XLSX-Heart-Ensembl
Genes (211): ABCE1, ABHD1, ABHD16A, ACADL, ACKR5, ACTMAP, ACTR1B, AKAP11, ALG9, ALPG, ANTXRL, ANXA4, AP3M2, ARF6, ARL4A, ASB17, ATL3, B4GALT1, BBS1, BCL2L13, BMERB1, BRINP1, BSX, C12orf60, C6orf136, C6orf62, CA2, CAB39, CADPS, CAMK2B, CAP1, CAP2, CARNS1, CBY2, CCDC43, CCL5, CD24, CDC42EP5, CEP170, CEP20, CHIC2, CLIC1, CNN3, COL1A1, COL4A1, COL4A2, CSF2, CSNK2B, CUEDC1, CUL4A, DDX43, DIS3L, DNER, DNMBP, DPRX, DPYSL5, DVL2, DYNLT1, ECRG4, EFR3A, EIF4A1, EIF4A3, EXOSC6, F2RL1, FABP6, FAM13B, FAM178B, FBXO38, FGF11, FIBP, FN1, FUT3, FYB2, GLS, GNAL, GNG13, GNMT, GPR45, GREB1, GRSF1, H1-2, H1-5, H3-5, HABP4, HLA-DPA1, HLA-DPB1, HMGCR, HNRNPUL2, HS3ST3A1, HSD17B8, ICAM2, ICAM5, IDUA, IFIT1, IGIP, INPP1, ITGB1, KCNA10, KCNE1, KLHL6, LCN6, LOC102723475, LRP5, MAPRE3, MCMBP, MIPEP, MLPH, MLXIP, MOK, MPP3, MRPL45, NAPG, NAV2, NCOA4, NEK4, NHP2, NID1, NMNAT1, NOVA2, NPDC1, NPPB, NUP42, NUTF2, OGA, OR51B6, OR51I2, OR51M1, OR9H1, OSTN, P3R3URF-PIK3R3, PCDH10, PCSK7, PGAP2, PHYHD1, PITPNM3, PLAAT4, PLIN4, PLPP1, POLK, PPM1E, PRKD1, PRRT2, PRSS23, PSMA4, PSMB4, PTGDS, PTPRG, R3HDM4, RAB33B, RAB44, RACK1, RARG, RASL10B, RHOC, RNF138, RP1L1, RPL35, RPS19, RPS2, RPS9, RPSA, SCN10A, SCUBE2, SEL1L2, SERBP1, SESN1, SFRP1, SLC2A3, SLC30A7, SLC35F2, SLC41A2, SLC4A7, SNAI2, SNRPF, SPATA31C2, SPPL2A, SPTSSA, SQLE, SRRD, ST8SIA5, SYNGR3, TAF3, TAGLN2, TCF3, TDRD9, TFPI, TLCD3A, TM4SF4, TMEM106B, TMEM183A, TMEM86A, TOMM22, TRIM41, TTC1, TUBA3D, UBE2Q2, UBE3B, UCHL1, WRN, YBX1, ZBTB47, ZDHHC7, ZFP1, ZNF208, ZNF497, ZNF529, ZNF547, ZNF724, ZNF791, ZNF821, ZNF84

Column: Table3.XLSX-Heart-Symbol
Genes (211): ABCE1, ABHD1, ABHD16A, ACADL, ACKR5, ACTMAP, ACTR1B, AKAP11, ALG9, ALPG, ANTXRL, ANXA4, AP3M2, ARF6, ARL4A, ASB17, ATL3, B4GALT1, BBS1, BCL2L13, BMERB1, BRINP1, BSX, C12orf60, C6orf136, C6orf62, CA2, CAB39, CADPS, CAMK2B, CAP1, CAP2, CARNS1, CBY2, CCDC43, CCL5, CD24, CDC42EP5, CEP170, CEP20, CHIC2, CLIC1, CNN3, COL1A1, COL4A1, COL4A2, CSF2, CSNK2B, CUEDC1, CUL4A, DDX43, DIS3L, DNER, DNMBP, DPRX, DPYSL5, DVL2, DYNLT1, ECRG4, EFR3A, EIF4A1, EIF4A3, EXOSC6, F2RL1, FABP6, FAM13B, FAM178B, FBXO38, FGF11, FIBP, FN1, FUT3, FYB2, GLS, GNAL, GNG13, GNMT, GPR45, GREB1, GRSF1, H1-2, H1-5, H3-5, HABP4, HFE, HLA-DPA1, HLA-DPB1, HMGCR, HNRNPUL2, HS3ST3A1, HSD17B8, ICAM2, ICAM5, IDUA, IFIT1, IGIP, INPP1, ITGB1, KCNA10, KCNE1, KLHL6, LCN6, LRP5, MAPRE3, MCMBP, MIPEP, MLPH, MLXIP, MOK, MPP3, MRPL45, MT-CYB, NAPG, NAV2, NCOA4, NEK4, NHP2, NID1, NMNAT1, NOVA2, NPDC1, NPPB, NUP42, NUTF2, OGA, OR51B6, OR51I2, OR51M1, OR9H1, OSTN, PCDH10, PCSK7, PGAP2, PHYHD1, PITPNM3, PLAAT4, PLIN4, PLPP1, POLK, PPM1E, PRKD1, PRRT2, PRSS23, PSMA4, PSMB4, PTGDS, PTPRG, R3HDM4, RAB33B, RAB44, RACK1, RARG, RASL10B, RHOC, RNF138, RP1L1, RPL35, RPS19, RPS2, RPS9, RPSA, SCN10A, SCUBE2, SEL1L2, SERBP1, SESN1, SFRP1, SLC2A3, SLC30A7, SLC35F2, SLC41A2, SLC4A7, SNAI2, SNRPF, SPATA31C2, SPPL2A, SPTSSA, SQLE, SRRD, ST8SIA5, SYNGR3, TAF3, TAGLN2, TCF3, TDRD9, TFPI, TLCD3A, TM4SF4, TMEM106B, TMEM183A, TMEM86A, TOMM22, TRIM41, TTC1, TUBA3D, UBE2Q2, UBE3B, UCHL1, WRN, YBX1, ZBTB47, ZDHHC7, ZFP1, ZNF208, ZNF497, ZNF529, ZNF547, ZNF724, ZNF791, ZNF821, ZNF84

Column: Table3.XLSX-Kidney-Ensembl
Genes (149): A2M, AASDH, ACVR2A, ALPI, APOC3, ARID4A, ARL16, ATG14, BIVM, BLZF1, C7, C8orf74, CAPN3, CCDC146, CCDC198, CCP110, CDK1, CEP112, CFH, CHMP5, CISH, CLK4, CPN2, CPNE6, CREBRF, CSTF3, DCTPP1, DENND4C, DHX40, DNAJB14, DNALI1, DUT, EEF1B2, EIF6, EPB41L2, FAM111A, FTCD, GABRB3, GMPPB, GOLT1A, GPAM, GSTA1, GSTA2, H2AC6, H2BC5, HLTF, HNRNPDL, HNRNPH3, IFT74, KBTBD7, KLHL28, KRCC1, LGALS4, LMBRD2, LOC102724428, LUC7L3, LUM, MAT2B, MBOAT2, MED7, MIS18BP1, MLXIPL, MNAT1, MRPL52, MS4A7, MZT1, NME5, NR2C1, NSUN7, OAS2, ODAD4, OMA1, PCK2, PCM1, PDCD4, PFDN5, PHAX, PHIP, PM20D1, PNISR, POMC, PURA, PYCARD, RBM43, RDH11, RECK, REV1, RHBDD2, RNASE1, RNF166, RNF20, RNF214, RSRP1, SAMD4A, SAR1A, SIK1, SIRT5, SLC22A12, SLC22A4, SLC40A1, SLC5A10, SNRPN, SNURF, SPATA7, STAG1, STAT1, TAF1D, TAGLN3, TAPT1, TG, THUMPD1, TIA1, TLR3, TM6SF2, TMEM35B, TRMT1L, TTC14, TUBE1, TUBG1, UBE2E3, USP17L12, USP17L13, USP17L17, USP17L20, USP17L24, USP17L25, USP17L26, USP17L27, USP17L28, USP17L29, USP17L30, USP17L5, USP8, XAF1, ZBTB44, ZCCHC2, ZFC3H1, ZNF33A, ZNF429, ZNF430, ZNF493, ZNF514, ZNF561, ZNF606, ZNF626, ZNF680, ZNF700, ZNF875, ZSCAN26

Column: Table3.XLSX-Kidney-Symbol
Genes (150): A2M, AASDH, ACVR2A, ALPI, APOC3, ARID4A, ARL16, ATG14, BIVM, BLZF1, C7, C8orf74, CAPN3, CCDC146, CCDC198, CCP110, CDK1, CEP112, CFH, CHMP5, CISH, CLK4, CPN2, CPNE6, CREBRF, CSTF3, DCTPP1, DENND4C, DHX40, DNAJB14, DNALI1, DUT, EEF1B2, EIF6, EPB41L2, FAM111A, FTCD, GABRB3, GMPPB, GOLT1A, GPAM, GPR75-ASB3, GSTA1, GSTA2, H2AC6, H2BC5, HLTF, HNRNPDL, HNRNPH3, IFT74, KBTBD7, KLHL28, KRCC1, LGALS4, LMBRD2, LUC7L3, LUM, MAT2B, MBOAT2, MED7, MIS18BP1, MLXIPL, MNAT1, MRPL52, MS4A7, MZT1, NME5, NR2C1, NSUN7, OAS2, ODAD4, OMA1, PCK2, PCM1, PDCD4, PFDN5, PHAX, PHIP, PM20D1, PNISR, POLR2J2, POMC, PURA, PYCARD, RBM43, RDH11, RECK, REV1, RHBDD2, RNASE1, RNF166, RNF20, RNF214, RSRP1, SAMD4A, SAR1A, SIK1, SIRT5, SLC22A12, SLC22A4, SLC40A1, SLC5A10, SNRPN, SNURF, SPATA7, STAG1, STAT1, TAF1D, TAGLN3, TAPT1, TG, THUMPD1, TIA1, TLR3, TM6SF2, TMEM35B, TRMT1L, TTC14, TUBE1, TUBG1, UBE2E3, USP17L12, USP17L13, USP17L17, USP17L20, USP17L24, USP17L25, USP17L26, USP17L27, USP17L28, USP17L29, USP17L30, USP17L5, USP8, XAF1, ZBTB44, ZCCHC2, ZFC3H1, ZNF33A, ZNF429, ZNF430, ZNF493, ZNF514, ZNF561, ZNF606, ZNF626, ZNF680, ZNF700, ZNF875, ZSCAN26

Column: Table3.XLSX-Liver-Ensembl
Genes (14): DBNDD1, ENO3, EVA1A, INMT, MAP3K20, MGAT4A, PLEK2, PZP, SULF2, TIMM23, TLN2, TMEM243, VWCE, WLS

Column: Table3.XLSX-Liver-Symbol
Genes (13): DBNDD1, ENO3, EVA1A, INMT, MGAT4A, PLEK2, PZP, SULF2, TIMM23, TLN2, TMEM243, VWCE, WLS

Column: Table3.XLSX-Thyroid-Ensembl
Genes (116): ACTB, ACTG1, ADAM22, ADD3, ANKRD7, ASF1A, ASXL1, ATF5, ATM, ATP5F1C, C8orf88, CADM2, CCL28, CEP70, CFAP70, CFAP91, CFLAR, CHRM3, CLU, CMTM4, COX5B, COX7C, CPM, CRBN, CSH2, CYB5A, CYB5D1, CYP2C9, CYP4V2, DCUN1D1, DTWD1, DUSP4, EHD1, EIF3B, EIF3M, ENPP5, ETS2, ETV1, FAM162A, FAM204A, FAM20A, FAS, FCRL5, FYN, GH1, GREM1, GRIK2, HDGFL3, HIBCH, HTATIP2, IDH2, IFT25, IFT56, ISCA1, KBTBD7, KIAA0040, LPCAT2, MALSU1, MARCKS, MDH1B, MED7, MFAP3L, MMP16, MOB3B, MRO, MTERF2, MTHFD2L, NDUFA6, NEDD9, NENF, NF1, NIPSNAP3B, NKAPD1, NR2C1, NTPCR, NUDT16, PDE1A, PFDN4, PLA2G12A, PLEKHA1, PLN, PLXNC1, PTN, PTPRR, RAB11FIP1, RHCE, RNF180, RNF213, SF3A1, SLC26A7, SLC35F5, SLC49A4, SLFN5, SMARCA4, SNX22, SVIP, TDRP, TLE3, TMEM106B, TMEM14B, TMEM171, TMEM182, TMEM245, TMEM67, TPT1, TRIM2, TUBB, UQCRB, UTP23, VSIG2, WDR72, WDR91, ZBED11, ZNF260, ZNF639, ZYG11B

Column: Table3.XLSX-Thyroid-Symbol
Genes (115): ACTB, ACTG1, ADAM22, ADD3, ANKRD7, ASF1A, ASXL1, ATF5, ATM, ATP5F1C, C8orf88, CADM2, CCL28, CEP70, CFAP70, CFAP91, CFLAR, CHRM3, CLU, CMTM4, COX5B, COX7C, CPM, CRBN, CSH2, CYB5A, CYB5D1, CYP2C9, CYP4V2, DCUN1D1, DTWD1, DUSP4, EHD1, EIF3B, EIF3M, ENPP5, ETS2, ETV1, FAM162A, FAM204A, FAM20A, FAS, FCRL5, FYN, GH1, GREM1, GRIK2, HIBCH, HTATIP2, IDH2, IFT25, IFT56, ISCA1, KBTBD7, KIAA0040, LPCAT2, MALSU1, MARCKS, MDH1B, MED7, MFAP3L, MMP16, MOB3B, MRO, MTERF2, MTHFD2L, NDUFA6, NEDD9, NENF, NF1, NIPSNAP3B, NKAPD1, NR2C1, NTPCR, NUDT16, PDE1A, PFDN4, PLA2G12A, PLEKHA1, PLN, PLXNC1, PTN, PTPRR, RAB11FIP1, RHCE, RNF180, RNF213, SF3A1, SLC26A7, SLC35F5, SLC49A4, SLFN5, SMARCA4, SNX22, SVIP, TDRP, TLE3, TMEM106B, TMEM14B, TMEM171, TMEM182, TMEM245, TMEM67, TPT1, TRIM2, TUBB, UQCRB, UTP23, VSIG2, WDR72, WDR91, ZBED11, ZNF260, ZNF639, ZYG11B
